Source: Rummagene, which extracts columns of genes from supplementary tables. Genes are given as human symbols even where the study used another organism, and not in the table's order.

Genes (9): CYP19A1, DLG4, GAP43, GAPDH, IGF1, IGF1R, MAP2, SLC2A1, SLC2A3
Column: main.nxml--Antibody_Name
Caption: 2 h at 37 °C and incubated in primary antibodies at 4 °C overnight (**Table 2**)  Information of primary antibodies in western blotCYP19A1ERpGLUT1GLUT3NeuNMAP2IGF1GSK3 betaGSK3 beta (phospho S9)IGF1RPSD95GAP43beta actinGAPDH

Paper: PMC9293702
